Paper: PMC11446216
Gene lists read by software from the paper's tables and supplementary files (Rummagene). Names were converted to human gene symbols, whatever the organism studied; row order is not kept.

Column: fvets-11-1443748.nxml-Table_2-Functional_category
Genes (57): VSTM5, DOCK9, ZXDC, GLT8D2, NT5DC3, RAB27A, TMPRSS13, GNAO1, CES5A, FXYD6, DPYS, ST6GALNAC3, MSH2, MRPS27, TBX15, PRKG1, CTDSPL2, UROC1, CRK, DYNC2I1, CDK8, SENP7, DAPP1, EIF3F, PTCD2, ATOH7, RPL24, SLC35D1, CLYBL, TMX4, NOTCH2, RBMS1, NR2C2, MYO1C, YWHAE, N4BP1, JAKMIP2, WARS2, ZFP62, GOLM2, FXYD2, HTR7, YAP1, RIMS2, DOC2B, PTPRN2, CNTNAP2, WASF3, INPP5K, SLC2A13, PCED1B, UBE2E3, PLCB1, ACSL6, CES1, PIGB, PIGBOS1

Column: fvets-11-1443748.nxml-Table_3-Functional_category
Genes (27): CDK8, MYO1C, INPP5K, DPYS, TMPRSS13, PBLD, YWHAE, AMIGO2, ST6GALNAC3, TLCD2, PCED1B, YAP1, WDR81, WASF3, CLYBL, FXYD6, NOTCH2, PITPNA, CRK, MYPN, HNRNPH3, DOC2B, RPA1, ZSWIM5, TUB, DSCAML1, TMX4

Column: Table_1.xlsx-TableS2_Awrk9_iHS_genes-symbol
Genes (94): DOCK9, MSH2, SPG11, ASPRV1, N4BP1, COQ8A, FKBP15, CNTNAP2, NXPE3, ARMH3, STX17, HSP90B1, ZBTB11, UBE2E3, MXD1, NT5DC3, CEPT1, MARK3, TDG, MEIKIN, CTDSPL2, HTR7, IQGAP2, SLC35D1, CEP97, NFATC3, TRMT61A, DRAM2, NR2C2, VWA5B2, EIF2B5, ZFP62, MRPS27, SLC31A2, LAMTOR3, CXXC4, ESYT2, EPCAM, GLT8D2, EIF3J, HERC3, PTCD2, ERP44, SNRNP27, MIER1, DAPP1, CHSY3, TAF1D, TAPT1, IMMP2L, CKB, TOX3, AP2M1, ALG3, RPL24, LIMCH1, ABCF3, GOLM2, ACSL6, DENND2D, DNAJB14, ZFP37, ZXDC, UROC1, DVL3, MED17, KCNIP2, PATL2, FAM13A, DUS2, GMCL1, ASTN2, F2RL2, SLC39A8, NRG2, FGD5, DNAI4, SENP7, BAG5, VSTM5, SLC41A3, PRKG1, PSD2, CNTN1, PCNP, MRPL22, NAP1L5, ALDH1L1, PTPRN2, ARL15, BTNL9, SEPTIN7, DYNC2I1, TRMT10C

Column: Table_1.xlsx-TableS6_Awrk9_nSL_genes-symbol
Genes (70): JAKMIP2, DNAAF4, SLC13A1, EIF3F, CCPG1, SLC2A13, GNAO1, PIGBOS1, ZSWIM5, MYPN, PIGB, PARD3B, CFAP300, PLCB1, RPA1, TMPRSS13, TMX4, INPP5K, ZAR1, TLCD2, TUB, STAM2, WARS2, GAPVD1, RABEPK, DSCAML1, DPYS, RUFY2, BCKDHB, SLC10A4, FXYD2, TBX15, CDK8, SERPINF1, RAB27A, CADPS2, FXYD6, HSPA5, SMYD4, ATOH7, FRYL, MYO1C, CLYBL, LRP12, PITPNA, HNRNPH3, ST6GALNAC3, AMIGO2, TEC, PCED1B, NOTCH2, WDR81, SAMD3, CRK, RIMS2, YAP1, TM9SF2, RBMS1, CACNB4, TAS2R16, BMPR1B, RSL24D1, SERPINF2, PBLD, DOC2B, SLAIN2, WASF3, CES5A, CES1, YWHAE
